Paper: PMC13550266
Gene lists read by software from the paper's tables and supplementary files (Rummagene). Names were converted to human gene symbols, whatever the organism studied; row order is not kept.

Column: v1.xml-Table_1-Gene
Genes (5): GABRB2, PTCHD4, SERINC2, SLC6A15, UGT2B11
